Paper: PMC10010493
Gene lists read by software from the paper's tables and supplementary files (Rummagene). Names were converted to human gene symbols, whatever the organism studied; row order is not kept.

Column: Table1.XLSX-1_MRG_kegg-Unnamed_2
Caption: Click here for additional data file
Genes (34): ACP4, CYP2E1, UGT1A10, XDH, POLR2G, PEMT, GAL3ST1, CA5A, JMJD7-PLA2G4B, NMNAT1, ALDH1A3, PLCB2, ENPP3, MAOB, SRM, GGT7, GLUD2, EPHX2, SULT1E1, CPT1A, ACSS2, ACO1, RPE65, NT5C2, GCK, ALAS1, MBOAT2, CNDP1, METTL6, MPI, AMD1, CYP2F1, ENPP2, AACS

Column: Table1.XLSX-1_MRG_kegg-Unnamed_3
Caption: Click here for additional data file
Genes (33): ALAS2, GFPT2, CYP2E1, MAOA, CA5B, PAPSS1, ENPP3, PMM2, CYP3A5, PLCB1, NT5C2, UGT1A8, AZIN2, GLYCTK, ALDH3B1, GGT1, GALK1, GCK, POLR2G, PDHB, ALDH1B1, PCK2, AHCY, PLA2G6, SRM, PAFAH1B1, CPT1C, GPAM, CSAD, SGPP2, PLA2G15, COX10, MAOB

Column: Table1.XLSX-1_MRG_kegg-Unnamed_4
Caption: Click here for additional data file
Genes (36): ABAT, ALDH3B2, ALOX5, ADI1, UGT2B28, ACADS, LIPG, UGT1A10, POLR2H, ENPP3, AKR1C4, GGT5, INPP1, IDO2, UGT1A7, MAOA, GPD1, BUD23, GLUD2, HPD, CYP2J2, MTHFD2, SULT1A4, ENPP1, CA6, PMM1, ECHS1, GFPT2, GLB1, GLYCTK, AGXT2, PLA2G2E, ME3, PLPP3, ALDH1B1, GSTP1

Column: Table1.XLSX-1_MRG_kegg-Unnamed_5
Caption: Click here for additional data file
Genes (34): AOX1, GLS2, CYP4A11, ALAS2, ACADS, GSTT2, GALK1, ACP6, DGKZ, AMY2B, SULT1A3, ALDH9A1, EPHX1, POLR2E, IPMK, CYP3A4, MAOB, CA12, GALC, GALE, GRHPR, LPCAT1, ALDH1B1, GGT1, ENPP3, GPD1L, SEPHS1, ENPP1, UGT1A6, PLA2G10, AHCY, FBP2, UPB1, CPS1

Column: Table1.XLSX-1_MRG_kegg-Unnamed_6
Caption: Click here for additional data file
Genes (37): PLA2G3, PLCD1, ACADSB, POLR2F, RFK, POLR2E, CS, ARG1, ALDH1B1, GSTP1, PDHB, LPGAT1, CYP2J2, DGKE, GALE, UGT2B28, ALDH3A2, UGT1A8, CYP3A4, PFKM, AOC2, CYP3A5, PDHA1, PAPSS2, GSTT1, GGT1, CA7, AGXT2, DNMT1, GLS2, ALDH2, B4GALT1, GAD1, SGMS2, PLA2G2A, BST1, MAOA

Column: Table1.XLSX-1_MRG_kegg-Unnamed_7
Caption: Click here for additional data file
Genes (38): GBA1, TYR, GMDS, PLA2G4A, AANAT, POLR2F, PCK1, NNT, GPAM, AKR1B10, GGT1, SDS, ACADM, POLR2I, DGKD, GSTZ1, GSTT2, BAAT, GAD1, GMPS, GLUD2, METTL6, CHST11, ACP3, ABAT, MAOA, UGT2B28, HPD, ARG2, ACADL, PMM2, UGT1A7, ENPP6, RDH8, SEPHS2, HAO1, PGM2, PLCB3

Column: Table1.XLSX-1_MRG_kegg-Unnamed_8
Caption: Click here for additional data file
Genes (38): LALBA, GAD2, PLCB4, PLA2G3, FLAD1, HGD, AOX1, TRDMT1, PLA2G5, SULT1A1, ALAD, UPP2, METTL2B, DHRS3, CA2, PDHA2, UXS1, ADSS2, CYP2C18, ACAT2, MDH2, GSTT1, PDHA1, AOC2, POLR2J, RRM2B, GLUD1, ENPP1, LPCAT4, GOT2, DGKH, ALDH2, SPHK2, ALDH3A1, MBOAT2, PFKFB4, CYP3A4, PGM2

Column: Table1.XLSX-1_MRG_kegg-Unnamed_9
Caption: Click here for additional data file
Genes (40): METTL6, AKR1C3, PMM1, GGT6, CD38, ACAT1, SMS, GSTZ1, TYR, ALDH1B1, PFKL, NEU2, HPRT1, UGDH, AOC2, GSTP1, SULT2B1, XDH, BUD23, ADSL, HEMK1, WARS1, GLS, CYP2C18, UGT1A6, MBOAT7, MDH1, GATM, DNMT3A, CPS1, ALDH2, MIOX, PLA2G4E, PFKM, ACADM, POLE3, CYP1A2, MBOAT1, PLA2G12B, UGT1A5

Column: Table1.XLSX-1_MRG_kegg-Unnamed_10
Caption: Click here for additional data file
Genes (40): ADH1B, TPI1, GGT6, MTMR7, MIOX, ALOX15, CA3, ACAT2, PDHA2, ALDH1B1, NT5M, POLR2I, CDA, GK, SDS, IDO1, PGD, AMDHD2, PFKL, MTMR6, SUOX, DNMT3B, TYMS, CDO1, GSTT2, MTHFD2L, CYP4A11, CPOX, LDHC, ASL, JMJD7-PLA2G4B, CYP2C18, HAL, PTGIS, ALDH3A1, PLPP3, MGAM, CHAT, PLA2G4B, GLUD1

Column: Table1.XLSX-1_MRG_kegg-Unnamed_11
Caption: Click here for additional data file
Genes (40): LDHC, PLA2G2F, PGP, TXNRD1, PLA2G4E, HAGH, GSTO1, ADH1C, CHPT1, GYS1, ACAT2, GLS, UGDH, HNMT, CYP2D6, COMT, BPNT1, ACAT1, ALOX12B, CKMT1A, GUSB, MTMR6, MCEE, MGAM, LCMT2, NEU1, GSTT1, CA4, NADSYN1, ADO, HIBCH, BLVRA, CAT, POLR2J, AOC3, LPCAT1, GNPDA2, INPP5A, DGAT2, TPI1

Column: Table1.XLSX-1_MRG_kegg-Unnamed_12
Caption: Click here for additional data file
Genes (39): FADS2, HK2, ACER2, PHPT1, P4HA2, POLE3, PAH, CYP4F2, PTDSS1, OXCT1, GNMT, MTHFD1L, GMDS, DDC, ALDH2, GYS2, GSTA5, UGT2B28, ASL, GK2, AKR1C3, NUDT12, JMJD7-PLA2G4B, ACAT2, HADHA, ADH1B, PAPSS1, UGT2A1, ADH4, CHST13, ACADVL, GLS2, ABAT, NME6, IL4I1, IMPDH1, INPP5B, AGPS, AOC3

Column: Table1.XLSX-1_MRG_kegg-Unnamed_13
Caption: Click here for additional data file
Genes (37): ADH5, PFKFB3, ACOX3, EHHADH, BUD23, IL4I1, GLUL, GLA, POLR1D, INPP4A, MTMR1, IMPDH2, NT5C1B, ADSS2, MTHFD1, ACAT1, GSTZ1, FMO4, HADH, PLA2G6, ACHE, ACY3, SHMT1, GOT1, ALDH9A1, HK1, HK2, SMS, UXS1, CYP2C18, PAPSS2, MGST2, UGCG, BLVRB, ACAT2, ALDH6A1, SULT1A2

Column: Table1.XLSX-1_MRG_kegg-Unnamed_14
Caption: Click here for additional data file
Genes (38): IL4I1, HAO2, ALDH3A2, CA8, HK3, PLA2G2C, TRMT11, ACSS1, BDH1, LDHB, GNPNAT1, PLA2G3, CKB, GPT, NT5C3A, ACAA2, ALDH1A3, DGAT2, GCAT, PRPS2, UGT1A5, ALDH2, ADH1C, INPPL1, PNPT1, FCSK, PTGES2, PLA2G2E, LAP3, ALDH7A1, CYP2C18, ACP1, DEGS2, CHST12, CES2, PAFAH1B3, PRDX6, ACAT1

Column: Table1.XLSX-1_MRG_kegg-Unnamed_15
Caption: Click here for additional data file
Genes (38): ALOX15B, HADH, PLA2G10, HK1, POLR2K, ADH4, CA14, LDHB, HADHA, TAT, SYNJ2, METTL2B, ARSA, PLA2G2D, DGKZ, PFKFB2, ADSL, NOS3, NMRK1, AFMID, ACP2, UGT1A9, NANS, ADH1A, ADH1B, PLA2G2E, GFPT1, ENOPH1, UCKL1, UROS, LDHC, GSTZ1, PHGDH, AGK, ACADM, MGST1, GALT, MARS2

Column: Table1.XLSX-1_MRG_kegg-Unnamed_16
Caption: Click here for additional data file
Genes (39): GBA3, SCLY, DMGDH, NOS2, ALDH7A1, ETNK1, HADHB, DDC, PLA2G10, UGDH, ALOX15, GLUD1, ECHS1, ACSM1, PIP4K2B, TKFC, NT5C1A, HCCS, HYI, NME6, UPB1, BHMT, GPT2, MIF, ALDH3B1, G6PC2, SPHK1, DHODH, CYP2S1, BCO1, PLA2G3, ACP5, ADH5, MGST3, MTMR1, PLA2G2A, OGDH, LDHD, UGT2B11

Column: Table1.XLSX-1_MRG_kegg-Unnamed_17
Caption: Click here for additional data file
Genes (39): GOT2, UGT2A1, HADHA, TPMT, PFKFB1, DDO, AGPAT3, CA9, HMGCL, DGKE, HAGHL, ADH1C, NOS1, GLA, ALDH7A1, POLD3, SHMT2, ALDH9A1, POLR1D, MTMR2, ACO2, PLCD3, NAA80, ADH7, GSTO1, JMJD7-PLA2G4B, TPH1, GUSB, RDH10, SGPL1, AHCYL1, GSTA3, UGT2B11, CYB5R3, ALDH3B2, PLA2G12A, PAFAH2, PLA2G4A, QPRT

Column: Table1.XLSX-1_MRG_kegg-Unnamed_18
Caption: Click here for additional data file
Genes (36): ACSS1, ALDH9A1, AWAT2, PLA2G2A, CYP4A22, AOC3, HADHA, NAT1, GSTM1, GANC, ADH1A, NEU3, CA1, CDO1, PIKFYVE, AKR1B10, ALDH3A2, GOT2, PLA2G6, CYP26A1, GGT7, IL4I1, SRR, GUSB, UGT2B10, GFPT1, ACOX1, DGKD, NAMPT, ADSS1, TREH, POLR2L, ADH4, PNPT1, DBH, CYP3A43

Column: Table1.XLSX-1_MRG_kegg-Unnamed_19
Caption: Click here for additional data file
Genes (36): AGPAT4, PSAT1, PLA2G5, PLA2G4E, FCSK, IMPA1, GSTA5, UGT2B11, FPGT, LDHB, NME1-NME2, NT5C, APIP, UGT2B7, DPYS, FTMT, PLA2G2E, SMPD4, ADH7, CES5A, ADH6, AMY1A, PCYT1A, ALDH3A2, PLA2G4A, GLUL, DDC, ADH5, LCT, POLR2K, GGT5, ECHS1, ACY3, PCCB, GPX7, GLS

Column: Table1.XLSX-1_MRG_kegg-Unnamed_20
Caption: Click here for additional data file
Genes (36): SGMS1, METTL2B, ADH6, NMNAT3, PLA2G5, PDE11A, DPYD, NANP, UGT1A9, AMT, GOT1, AFMID, GAD1, CYP2A13, ALDH9A1, KHK, MGST2, P4HA1, MAT2B, CYP2C9, IMPA2, BHMT, DGKH, PLA2G12B, ACYP2, UGT2B4, HIBCH, HEMK1, AKR1B1, PLA2G1B, POLA2, AMY1B, GSTO1, PLA2G10, GSTA4, GALK2

Column: Table1.XLSX-1_MRG_kegg-Unnamed_21
Caption: Click here for additional data file
Genes (34): MAT1A, UPRT, PIP5K1A, LDHAL6B, GPX6, ADH1A, EHHADH, MLYCD, ME1, PNLIPRP2, ADH1B, G6PC1, MMAB, FBP1, AOC1, ACER3, POLD3, GLDC, AMY1C, JMJD7-PLA2G4B, GAD1, AWAT2, ACSL6, UGT2A3, HAL, CYB5R1, MGST1, CYP1A1, GAD2, PLA2G2A, PLA2G12B, PNP, LCMT2, PLA2G4B

Column: Table1.XLSX-1_MRG_kegg-Unnamed_22
Caption: Click here for additional data file
Genes (34): GOT2, LCMT1, PLA2G4A, CYP1A2, CERK, PCCA, PLA2G4B, ALDH1A3, GSTM4, CANT1, CHPT1, FMO1, ACYP1, CYP26C1, ALDH3A2, MTMR2, TAT, PNLIPRP1, FECH, DLD, GSTA5, POLR2L, ALDH7A1, AMY2A, NMNAT2, PIP5K1B, UGP2, UROC1, ASNS, HADHA, FPGT, ADH1B, PLA2G2F, UGT1A4

Column: Table1.XLSX-1_MRG_kegg-Unnamed_23
Caption: Click here for additional data file
Genes (34): CYP3A7, ADH1C, ISYNA1, ALDH7A1, CYP1B1, HMOX1, PLA2G5, AHCYL1, HEXB, AGXT, AK1, ALDH9A1, NME4, LAP3, MBOAT1, UGT1A1, ACSM3, PNLIP, SMS, GAMT, NT5E, GGCT, PGM1, TRMT11, CYP2C19, UGT2B11, FMO2, MGST2, PLA2G7, PLA2G2C, CBS, SMPD2, HK2, CA13

Column: Table1.XLSX-1_MRG_kegg-Unnamed_24
Caption: Click here for additional data file
Genes (34): PLA2G2D, NADK, ALDH3A2, GLUL, HK3, MTAP, AGMAT, AKR1B1, MGST3, AHCYL2, MGST1, LDHAL6B, ADH4, AOC1, ALDH3B1, INPP5J, DGAT1, CTH, NME1-NME2, PLA2G2F, NME1, GSTM3, CYP2C8, GAD2, PLA2G6, HMOX2, UGT2B17, HEXA, PTGS2, ENPP7, UGT1A1, PYGB, ASMT, PSPH

Column: Table1.XLSX-1_MRG_kegg-Unnamed_25
Caption: Click here for additional data file
Genes (31): HK2, GSTM2, ECHS1, ADH4, ALDH7A1, PLA2G12B, CTH, MAT2B, SUCLG1, PYGM, GOT1, NME2, B4GALT2, CYP2B6, PLPP1, NNMT, UGT2B11, CYP2C9, INPP5K, PLA2G2E, DEGS1, HK1, GLYCTK, ME2, NIT2, ACSM4, AK2, MGST3, AGXT, UGT1A3, FMO3

Column: Table1.XLSX-1_MRG_kegg-Unnamed_26
Caption: Click here for additional data file
Genes (31): UGT2A3, ALDH9A1, PLA2G10, NME3, GSTA3, ALDOA, SGPP1, GAA, PLPP2, LDHA, PTGS1, HK1, GSTM5, HMGCS2, UGT2B15, SARDH, DLD, ADH5, PYGL, PLA2G12A, ALDH3B2, UGT1A10, LPL, GOT1, MAT2A, MLYCD, PPOX, PYCR1, SYNJ1, FTCD, AK4

Column: Table1.XLSX-1_MRG_kegg-Unnamed_27
Caption: Click here for additional data file
Genes (30): PLA2G4B, CYP2A13, ALDH1B1, AMT, ALDH4A1, ALDOC, UGT1A8, KMO, AMDHD1, MDH2, POLA2, MARS1, HK3, ADH5, CYP2C19, POLR3C, PLCD4, PFKP, EHHADH, PLA2G2C, ASS1, ALDH9A1, MTR, LPCAT3, LDHA, GSTA1, GSTM1, NEU4, UGT2A3, FTH1

Column: Table1.XLSX-1_MRG_kegg-Unnamed_28
Caption: Click here for additional data file
Genes (26): GLA, CHDH, GSTA2, DLAT, POLR3G, UGT1A7, UGT2B11, ITPKA, ALDOB, UGT1A4, UGT2B10, PLA2G2A, ALDH3A2, DGKQ, CAD, ASPA, PLA2G2F, CANT1, SUCLA2, GALT, ALDH18A1, HEMK1, CYP2C8, PAFAH1B2, HMGCS1, CBS

Column: Table1.XLSX-1_MRG_kegg-Unnamed_29
Caption: Click here for additional data file
Genes (27): ALDH2, UGT2B7, ITPKB, ALDH7A1, CYP3A7, ALOX12, LCMT1, CYP2C9, CBS, GNE, GSR, UGT1A1, WARS2, SAT1, AMPD1, MAT1A, ACER1, ETNK2, ALDH5A1, ACACB, ADH1A, POLR3F, ITPA, ACSL5, PLA2G2D, MDH1, MTMR7

Column: Table1.XLSX-1_MRG_kegg-Unnamed_30
Caption: Click here for additional data file
Genes (29): PLA2G1B, GOT2, ITPK1, UGT1A3, PLA2G4A, ASS1, CYP2C9, UGT1A6, GFUS, EHHADH, DGKB, FMO5, GSTA4, LPCAT2, ALDH7A1, CTH, UROD, UGT1A1, ALDH5A1, AHCYL2, AMPD3, MMUT, NAGS, ADH1A, PLPP1, NAGK, HDC, GSS, NUDT2

Column: Table1.XLSX-1_MRG_kegg-Unnamed_31
Caption: Click here for additional data file
Genes (27): PRIM1, PC, CTH, DAO, PIPOX, CHIT1, DGKG, PLA2G5, UGT2B4, CDIPT, EHHADH, PLD1, ASAH1, UGT1A5, LCMT2, RRM1, ASNS, OGDHL, BDH2, GSTA4, AMPD2, CYP2C19, UGT1A3, UGT1A10, AKR1B1, SUCLG2, GPX7

Column: Table1.XLSX-1_MRG_kegg-Unnamed_32
Caption: Click here for additional data file
Genes (26): GSTM4, CYP26B1, PPAT, CYP2A6, AKR1A1, PLA2G12B, GCDH, TRMT11, AMD1, UAP1, PLPP2, CYP2C19, GLO1, COX15, MAT2A, PLA2G12A, PRIM2, UGT1A8, INPP4B, SORD, GPX6, ACACA, RRM2, NME4, DAO, OXCT2

Column: Table1.XLSX-1_MRG_kegg-Unnamed_33
Caption: Click here for additional data file
Genes (25): ACSM2A, GUCY2D, LDHAL6B, GSTM4, ALDH7A1, ACSS3, DGKA, DHRS9, CYP2A7, UGT1A7, RENBP, GMPPA, GOT1, SMPD1, HMBS, MPST, NME5, GCLC, PLA2G4B, CYP2C19, PLD2, PLCE1, CYP2C8, ASPA, MAOB

Column: Table1.XLSX-1_MRG_kegg-Unnamed_34
Caption: Click here for additional data file
Genes (23): AOC1, PTDSS2, PLPP3, MAOA, GSTM3, LDHA, PLA2G1B, ALDH6A1, DPYS, CYP2C8, UGT1A10, GSTK1, ACOX3, CP, NME1, PFKP, TYRP1, CHIA, POLD4, UGT1A6, ACSM5, B4GALT6, LDHAL6A

Column: Table1.XLSX-1_MRG_kegg-Unnamed_35
Caption: Click here for additional data file
Genes (23): LIPC, UGT2A3, CBR1, GMPPB, TAT, ATIC, DNMT3L, PLA2G2F, ACACB, NPL, SPTLC2, DGAT1, ACSL1, CPS1, GSTM3, INMT, DTYMK, GPX5, CYP2B6, TYMP, PIP5K1C, PGM2L1, L2HGDH

Column: Table1.XLSX-1_MRG_kegg-Unnamed_36
Caption: Click here for additional data file
Genes (19): P4HA3, CTPS1, DPYD, TDO2, ACACA, GSTM2, DGKI, UGT1A4, AGL, CYP2B6, PIK3C3, PCYT2, NME2, ACAA1, TXNDC12, SPTLC1, UGT1A8, MIF, UGP2

Column: Table1.XLSX-1_MRG_kegg-Unnamed_37
Caption: Click here for additional data file
Genes (20): HAAO, LCLAT1, CPT2, NAA80, ALDH1B1, SMPD3, UGT1A7, PKLR, GSTM2, POLA1, EARS2, CDS1, UMPS, PIK3C2B, DGUOK, UGT1A5, UGT2A3, GALK2, CBR3, GPX1

Column: Table1.XLSX-1_MRG_kegg-Unnamed_38
Caption: Click here for additional data file
Genes (20): UGT1A4, SI, PNMT, KYNU, UGT2B17, AGPAT3, CPT1B, GPX2, KDSR, AKR1B1, GATM, UGT1A6, PIK3C2G, UCK2, ENTPD8, POLR3C, GPAT3, GFUS, CYP2U1, UGT2A3

Column: Table1.XLSX-1_MRG_kegg-Unnamed_39
Caption: Click here for additional data file
Genes (19): UGT8, LDHAL6A, ALDH2, GPX3, TK1, UGT2A1, PIP4K2A, PLA2G1B, ACOX1, DCT, ALDH1A1, MGLL, NME3, AADAT, UGT1A1, POLE2, PGM1, CYP2A13, AGPAT4

Column: Table1.XLSX-1_MRG_kegg-Unnamed_40
Caption: Click here for additional data file
Genes (20): POLD1, IDH2, EPRS1, TPH2, PIK3C2A, GBE1, UGT1A4, ECI2, PGS1, GPAT4, CMAS, POLR3G, RETSAT, LCMT1, LTA4H, TK2, PKM, ASAH2, CYP3A7, OTC

Column: Table1.XLSX-1_MRG_kegg-Unnamed_41
Caption: Click here for additional data file
Genes (19): POLD2, UGT1A1, ACOT12, PGM3, TPO, UGT1A3, RDH12, UGT2B15, POLR3F, ACMSD, GPX4, PRODH2, PTEN, ALDH9A1, ECI1, UGT1A9, LYPLA1, UPP1, PTGES

Column: Table1.XLSX-1_MRG_kegg-Unnamed_42
Caption: Click here for additional data file
Genes (17): PRUNE1, UGT1A3, OAT, GPX5, IDH1, ACSL3, TH, GNPDA1, GSTM5, POLE, G6PC2, CYP3A7, PIP4K2C, ALDH3A2, PLA2G1B, UGT2A1, LRAT

Column: Table1.XLSX-1_MRG_kegg-Unnamed_43
Caption: Click here for additional data file
Genes (15): PNPLA3, CYP3A43, GANC, MINPP1, UGT1A10, CAD, GMPPA, ADPRM, OPLAH, FAH, ACSL4, UGT1A3, GPX1, RDH11, CKM

Column: Table1.XLSX-1_MRG_kegg-Unnamed_44
Caption: Click here for additional data file
Genes (14): CMPK2, GCLM, PDE4B, CDIPT, ACY1, UGT1A5, UGT1A8, PLPP1, CES1, CYP4A22, IPPK, GPI, G6PC1, GSTM5

Column: Table1.XLSX-1_MRG_kegg-Unnamed_45
Caption: Click here for additional data file
Genes (14): GPX2, UGT1A7, CYP2A6, DGKQ, GGT6, POLR1E, PDE4C, UGP2, UGT1A9, PLPP2, SAT2, PIK3CA, GMPPB, UGT1A10

Column: Table1.XLSX-1_MRG_kegg-Unnamed_46
Caption: Click here for additional data file
Genes (13): GSTA1, CYP2A7, NT5C1A, ANPEP, PDE3B, ALDH9A1, PGM1, CDS2, PIK3CB, UGT1A8, NAT2, AGPAT1, GPX3

Column: Table1.XLSX-1_MRG_kegg-Unnamed_47
Caption: Click here for additional data file
Genes (12): UGT1A6, GPX4, GGT7, PDE4A, AGPAT2, POLR3A, UGT1A7, PIK3CD, UGT2B10, ALDH3A2, CYP4A22, DGKB

Column: Table1.XLSX-1_MRG_kegg-Unnamed_48
Caption: Click here for additional data file
Genes (12): DGKG, DCTD, DHRS4, PLCG1, UGT2B7, NUDT2, CKMT1B, GSTA2, CEL, GSTO2, GSTA1, CYP4F3

Column: Table1.XLSX-1_MRG_kegg-Unnamed_49
Caption: Click here for additional data file
Genes (12): POLR2B, PLCG2, CYP1A1, PLA2G4E, PLPP3, PYCR3, GMPR2, ALDH3A1, UGT2B4, GPAT2, UGT1A6, GGT5

Column: Table1.XLSX-1_MRG_kegg-Unnamed_50
Caption: Click here for additional data file
Genes (13): PDE6C, GAMT, LIPF, PLCZ1, LTC4S, CYP1A2, G6PD, MAOB, DGKA, UGT1A5, UCK1, GAA, POLR2A

Column: Table1.XLSX-1_MRG_kegg-Unnamed_51
Caption: Click here for additional data file
Genes (12): PI4KB, GSTK1, UGT2B17, ADH7, GPI, DGKI, GGT6, PDE6D, PRODH, ODC1, GSTA2, DCK

Column: Table1.XLSX-1_MRG_kegg-Unnamed_52
Caption: Click here for additional data file
Genes (11): ALDH4A1, PDE4D, GGT7, ADH6, AKR1C2, PIK3CG, UGT2B15, PHOSPHO1, UGT2B17, POLR2D, MAOA

Column: Table1.XLSX-1_MRG_kegg-Unnamed_53
Caption: Click here for additional data file
Genes (10): AOX1, AKR1C1, UGT2B15, GGT5, LCLAT1, INPP5E, UGT2A1, PDE6A, POLR2C, CKMT2

Column: Table1.XLSX-1_MRG_kegg-Unnamed_54
Caption: Click here for additional data file
Genes (9): UCK1, ALDH3A1, CYP1A1, TAFAZZIN, ALDH1A2, HPGDS, OCRL, PRIM1, PYCR2

Column: Table1.XLSX-1_MRG_kegg-Unnamed_55
Caption: Click here for additional data file
Genes (9): UGT1A5, GPAT3, ODC1, PRIM2, ADH7, UPB1, PI4KA, CYP3A43, PLA2G2C

Column: Table1.XLSX-1_MRG_kegg-Unnamed_56
Caption: Click here for additional data file
Genes (7): AK5, CYP1A2, GNPAT, GSTK1, DHRS4L2, PTGDS, TXNRD2

Column: Table1.XLSX-1_MRG_kegg-Unnamed_57
Caption: Click here for additional data file
Genes (7): LPCAT4, CYP1B1, CYP2A6, RDH16, CMPK1, PLA2G2D, GMPR

Column: Table1.XLSX-1_MRG_kegg-Unnamed_58
Caption: Click here for additional data file
Genes (7): POLR3K, NME5, ADH6, CYP2A7, PLA2G12A, UGT1A9, PLA2G4E

Column: Table1.XLSX-1_MRG_kegg-Unnamed_59
Caption: Click here for additional data file
Genes (7): PDE7B, UGT2A1, RRM2B, GPAT4, ADH7, TBXAS1, RDH5

Column: Table1.XLSX-1_MRG_kegg-Unnamed_60
Caption: Click here for additional data file
Genes (6): PNP, CHKA, UGT2B10, CYP1A2, ALDH1A3, PDE5A

Column: Table1.XLSX-1_MRG_kegg-Unnamed_61
Caption: Click here for additional data file
Genes (6): PLPP1, ADH6, ALDH3B1, UGT2B7, POLR1B, POLD4

Column: Table1.XLSX-1_MRG_kegg-Unnamed_62
Caption: Click here for additional data file
Genes (6): ALDH3B2, PLPP2, PNPLA4, UPP2, UGT2A1, GUCY1A2

Column: Table1.XLSX-1_MRG_kegg-Unnamed_63
Caption: Click here for additional data file
Genes (6): CYP3A43, CTPS2, ALDH1A3, UGT2B4, FHIT, LYPLA2

Column: Table1.XLSX-1_MRG_kegg-Unnamed_64
Caption: Click here for additional data file
Genes (6): POLR2J2, ALDH3B1, UGT1A9, UGT2B17, PLA2G2C, ADCY3

Column: Table1.XLSX-1_MRG_kegg-Unnamed_65
Caption: Click here for additional data file
Genes (6): ALDH3B2, DHDH, CDA, UGT2B15, ADCY2, AGPAT1

Column: Table1.XLSX-1_MRG_kegg-Unnamed_66
Caption: Click here for additional data file
Genes (5): ADCY1, GSTO2, NT5M, CYP3A43, PLA2G2D

Column: Table1.XLSX-1_MRG_kegg-Unnamed_67
Caption: Click here for additional data file
Genes (5): DUT, LPCAT2, UGT1A9, UGT2B10, POLA1

Column: Table1.XLSX-1_MRG_kegg-Unnamed_68
Caption: Click here for additional data file
Genes (5): PLA2G12A, UGT2B7, PDE3A, POLR3H, GSTO2

Column: Table1.XLSX-1_MRG_kegg-Unnamed_69
Caption: Click here for additional data file
Genes (5): UGT2B4, UGT2B10, AGPAT2, PDE2A, UCKL1

Column: Table1.XLSX-1_MRG_kegg-Unnamed_70
Caption: Click here for additional data file
Genes (5): UGT2B7, UGT2B17, PLD1, PDE1C, POLR2J3

Column: Table1.XLSX-1_MRG_kegg-Unnamed_71
Caption: Click here for additional data file
Genes (5): UGT2B15, UGT2B4, CHKB, ADSS1, POLR1A
